Paper: PMC10359415 (part 3 of 3)
Gene lists read by software from the paper's tables and supplementary files (Rummagene). Names were converted to human gene symbols, whatever the organism studied; row order is not kept.

Column: 41467_2023_39958_MOESM4_ESM.xlsx-Supplementary_Data_3-Unnamed_135
Caption: clinical research and therapy follows the criteria published by the International Society for Cellular Therapy**1**  Supplementary Data 1–13
Genes (6): ANAPC5, BBS2, PHB1, PKIA, PPP1R15A, TUBG1

Column: 41467_2023_39958_MOESM4_ESM.xlsx-Supplementary_Data_3-Unnamed_136
Caption: clinical research and therapy follows the criteria published by the International Society for Cellular Therapy**1**  Supplementary Data 1–13
Genes (7): BBS4, H2BC18, LCMT1, MEIKIN, NAV2, SBNO2, WNT4

Column: 41467_2023_39958_MOESM4_ESM.xlsx-Supplementary_Data_3-Unnamed_137
Caption: clinical research and therapy follows the criteria published by the International Society for Cellular Therapy**1**  Supplementary Data 1–13
Genes (7): CHMP5, HDAC5, HIRA, NAP1L1, PPARG, RARRES2, SQSTM1

Column: 41467_2023_39958_MOESM4_ESM.xlsx-Supplementary_Data_3-Unnamed_138
Caption: clinical research and therapy follows the criteria published by the International Society for Cellular Therapy**1**  Supplementary Data 1–13
Genes (7): ANAPC11, ATP6AP1, NAP1L2, TNFAIP6, TRPM4, TRPV4, XRCC3

Column: 41467_2023_39958_MOESM4_ESM.xlsx-Supplementary_Data_3-Unnamed_139
Caption: clinical research and therapy follows the criteria published by the International Society for Cellular Therapy**1**  Supplementary Data 1–13
Genes (7): ALOXE3, CLU, GDPD2, NAP1L3, SIRT7, UBC, ZNF207

Column: 41467_2023_39958_MOESM4_ESM.xlsx-Supplementary_Data_3-Unnamed_140
Caption: clinical research and therapy follows the criteria published by the International Society for Cellular Therapy**1**  Supplementary Data 1–13
Genes (7): ACSL1, CCND1, MIS12, NAP1L4, PDGFB, PPP3CA, ZYX

Column: 41467_2023_39958_MOESM4_ESM.xlsx-Supplementary_Data_3-Unnamed_141
Caption: clinical research and therapy follows the criteria published by the International Society for Cellular Therapy**1**  Supplementary Data 1–13
Genes (6): COL1A1, DSCC1, HEMGN, NASP, PDGFRB, RGS2

Column: 41467_2023_39958_MOESM4_ESM.xlsx-Supplementary_Data_3-Unnamed_142
Caption: clinical research and therapy follows the criteria published by the International Society for Cellular Therapy**1**  Supplementary Data 1–13
Genes (6): LGR4, MRAS, NBN, PHF23, PIN1, RNASEL

Column: 41467_2023_39958_MOESM4_ESM.xlsx-Supplementary_Data_3-Unnamed_143
Caption: clinical research and therapy follows the criteria published by the International Society for Cellular Therapy**1**  Supplementary Data 1–13
Genes (6): CHMP6, H2AB2, PDE4DIP, PLK1, RORA, TENT5A

Column: 41467_2023_39958_MOESM4_ESM.xlsx-Supplementary_Data_3-Unnamed_144
Caption: clinical research and therapy follows the criteria published by the International Society for Cellular Therapy**1**  Supplementary Data 1–13
Genes (6): AGL, ANLN, H2AB1, MCMBP, PRKACA, RORC

Column: 41467_2023_39958_MOESM4_ESM.xlsx-Supplementary_Data_3-Unnamed_145
Caption: clinical research and therapy follows the criteria published by the International Society for Cellular Therapy**1**  Supplementary Data 1–13
Genes (5): BCAP29, DSN1, ERBB3, FBXW5, NPM1

Column: 41467_2023_39958_MOESM4_ESM.xlsx-Supplementary_Data_3-Unnamed_146
Caption: clinical research and therapy follows the criteria published by the International Society for Cellular Therapy**1**  Supplementary Data 1–13
Genes (6): ANKRD53, ATRX, GABARAPL2, MAPK11, SMARCAL1, SORT1

Column: 41467_2023_39958_MOESM4_ESM.xlsx-Supplementary_Data_3-Unnamed_147
Caption: clinical research and therapy follows the criteria published by the International Society for Cellular Therapy**1**  Supplementary Data 1–13
Genes (6): CAV3, INO80, MAP2K6, NAA50, PRDM16, SYCP3

Column: 41467_2023_39958_MOESM4_ESM.xlsx-Supplementary_Data_3-Unnamed_148
Caption: clinical research and therapy follows the criteria published by the International Society for Cellular Therapy**1**  Supplementary Data 1–13
Genes (6): BHLHE40, CDT1, FAM20C, HP1BP3, MAP10, SFRP1

Column: 41467_2023_39958_MOESM4_ESM.xlsx-Supplementary_Data_3-Unnamed_149
Caption: clinical research and therapy follows the criteria published by the International Society for Cellular Therapy**1**  Supplementary Data 1–13
Genes (6): CHMP1A, CTNNBIP1, NDE1, PPP1R3C, SEH1L, SFRP2

Column: 41467_2023_39958_MOESM4_ESM.xlsx-Supplementary_Data_3-Unnamed_150
Caption: clinical research and therapy follows the criteria published by the International Society for Cellular Therapy**1**  Supplementary Data 1–13
Genes (6): KIF18A, LARGE1, NOC3L, NUSAP1, SPDL1, TWSG1

Column: 41467_2023_39958_MOESM4_ESM.xlsx-Supplementary_Data_3-Unnamed_151
Caption: clinical research and therapy follows the criteria published by the International Society for Cellular Therapy**1**  Supplementary Data 1–13
Genes (6): CHTF8, EBF2, LPIN1, PTCH1, SIRT6, SMC1A

Column: 41467_2023_39958_MOESM4_ESM.xlsx-Supplementary_Data_3-Unnamed_152
Caption: clinical research and therapy follows the criteria published by the International Society for Cellular Therapy**1**  Supplementary Data 1–13
Genes (5): BMP2, CDH13, GINS2, NAA10, PINX1

Column: 41467_2023_39958_MOESM4_ESM.xlsx-Supplementary_Data_3-Unnamed_153
Caption: clinical research and therapy follows the criteria published by the International Society for Cellular Therapy**1**  Supplementary Data 1–13
Genes (6): AURKAIP1, AXIN2, NQO1, PTHLH, RTEL1, SLC2A4

Column: 41467_2023_39958_MOESM4_ESM.xlsx-Supplementary_Data_3-Unnamed_154
Caption: clinical research and therapy follows the criteria published by the International Society for Cellular Therapy**1**  Supplementary Data 1–13
Genes (6): BMP7, NUF2, PHIP, PRNP, PTH1R, RSF1

Column: 41467_2023_39958_MOESM4_ESM.xlsx-Supplementary_Data_3-Unnamed_155
Caption: clinical research and therapy follows the criteria published by the International Society for Cellular Therapy**1**  Supplementary Data 1–13
Genes (6): CEP192, MAD1L1, MIS18A, PSEN2, PTK2, SNAI2

Column: 41467_2023_39958_MOESM4_ESM.xlsx-Supplementary_Data_3-Unnamed_156
Caption: clinical research and therapy follows the criteria published by the International Society for Cellular Therapy**1**  Supplementary Data 1–13
Genes (6): CDCA8, DAPK2, DLK2, HASPIN, IFT80, POLE3

Column: 41467_2023_39958_MOESM4_ESM.xlsx-Supplementary_Data_3-Unnamed_157
Caption: clinical research and therapy follows the criteria published by the International Society for Cellular Therapy**1**  Supplementary Data 1–13
Genes (6): BNIP3, H2BC12L, HORMAD1, LSP1, MSTO1, RDH14

Column: 41467_2023_39958_MOESM4_ESM.xlsx-Supplementary_Data_3-Unnamed_158
Caption: clinical research and therapy follows the criteria published by the International Society for Cellular Therapy**1**  Supplementary Data 1–13
Genes (6): ATRX, PPP2R1A, SLC6A8, SOD2, TP53INP2, USP44

Column: 41467_2023_39958_MOESM4_ESM.xlsx-Supplementary_Data_3-Unnamed_159
Caption: clinical research and therapy follows the criteria published by the International Society for Cellular Therapy**1**  Supplementary Data 1–13
Genes (6): PAF1, REEP1, REST, SLF1, SMPD3, SREBF1

Column: 41467_2023_39958_MOESM4_ESM.xlsx-Supplementary_Data_3-Unnamed_160
Caption: clinical research and therapy follows the criteria published by the International Society for Cellular Therapy**1**  Supplementary Data 1–13
Genes (6): CUL3, EIF4A2, ERCC6L, RORB, SLF2, ZFP36L1

Column: 41467_2023_39958_MOESM4_ESM.xlsx-Supplementary_Data_3-Unnamed_161
Caption: clinical research and therapy follows the criteria published by the International Society for Cellular Therapy**1**  Supplementary Data 1–13
Genes (6): CCL3, CDK5RAP2, NCAPG2, PSRC1, SH2B1, ZFP36L2

Column: 41467_2023_39958_MOESM4_ESM.xlsx-Supplementary_Data_3-Unnamed_162
Caption: clinical research and therapy follows the criteria published by the International Society for Cellular Therapy**1**  Supplementary Data 1–13
Genes (6): CHTF8, KLHL22, MYBPC3, RIOK2, SULT1E1, TNN

Column: 41467_2023_39958_MOESM4_ESM.xlsx-Supplementary_Data_3-Unnamed_163
Caption: clinical research and therapy follows the criteria published by the International Society for Cellular Therapy**1**  Supplementary Data 1–13
Genes (6): CENPQ, FIGNL1, ITGA7, PCID2, STK3, TNKS

Column: 41467_2023_39958_MOESM4_ESM.xlsx-Supplementary_Data_3-Unnamed_164
Caption: clinical research and therapy follows the criteria published by the International Society for Cellular Therapy**1**  Supplementary Data 1–13
Genes (6): BECN1, MIS18BP1, PPP2R2D, SMOC1, SPTAN1, STK4

Column: 41467_2023_39958_MOESM4_ESM.xlsx-Supplementary_Data_3-Unnamed_165
Caption: clinical research and therapy follows the criteria published by the International Society for Cellular Therapy**1**  Supplementary Data 1–13
Genes (6): CDC23, HJURP, KLF5, NSFL1C, SFRP1, SORBS3

Column: 41467_2023_39958_MOESM4_ESM.xlsx-Supplementary_Data_3-Unnamed_166
Caption: clinical research and therapy follows the criteria published by the International Society for Cellular Therapy**1**  Supplementary Data 1–13
Genes (6): CNTN2, H4C15, PC, RAB11A, SFRP2, TEX14

Column: 41467_2023_39958_MOESM4_ESM.xlsx-Supplementary_Data_3-Unnamed_167
Caption: clinical research and therapy follows the criteria published by the International Society for Cellular Therapy**1**  Supplementary Data 1–13
Genes (5): BCCIP, CCNB1, MACROH2A2, SCD, SHH

Column: 41467_2023_39958_MOESM4_ESM.xlsx-Supplementary_Data_3-Unnamed_168
Caption: clinical research and therapy follows the criteria published by the International Society for Cellular Therapy**1**  Supplementary Data 1–13
Genes (6): CHD7, GNAO1, KNSTRN, PSMG2, SHOX2, TFAP2B

Column: 41467_2023_39958_MOESM4_ESM.xlsx-Supplementary_Data_3-Unnamed_169
Caption: clinical research and therapy follows the criteria published by the International Society for Cellular Therapy**1**  Supplementary Data 1–13
Genes (6): ASF1B, PDXP, PRC1, SKI, STC2, TGFB1

Column: 41467_2023_39958_MOESM4_ESM.xlsx-Supplementary_Data_3-Unnamed_170
Caption: clinical research and therapy follows the criteria published by the International Society for Cellular Therapy**1**  Supplementary Data 1–13
Genes (6): BMP2, CENPN, CFD, CHMP1B, LATS1, TGFB1I1

Column: 41467_2023_39958_MOESM4_ESM.xlsx-Supplementary_Data_3-Unnamed_171
Caption: clinical research and therapy follows the criteria published by the International Society for Cellular Therapy**1**  Supplementary Data 1–13
Genes (6): ASH1L, BMP3, HECW2, RB1, SMC3, TNF

Column: 41467_2023_39958_MOESM4_ESM.xlsx-Supplementary_Data_3-Unnamed_172
Caption: clinical research and therapy follows the criteria published by the International Society for Cellular Therapy**1**  Supplementary Data 1–13
Genes (6): BAG1, BMP4, BOD1, PRM1, RAD21, TPH1

Column: 41467_2023_39958_MOESM4_ESM.xlsx-Supplementary_Data_3-Unnamed_173
Caption: clinical research and therapy follows the criteria published by the International Society for Cellular Therapy**1**  Supplementary Data 1–13
Genes (6): ABLIM1, BMP6, CHMP7, PRM2, RAN, TRIO

Column: 41467_2023_39958_MOESM4_ESM.xlsx-Supplementary_Data_3-Unnamed_174
Caption: clinical research and therapy follows the criteria published by the International Society for Cellular Therapy**1**  Supplementary Data 1–13
Genes (6): BMP7, PTGIS, RANBP1, TWNK, UCP1, ZW10

Column: 41467_2023_39958_MOESM4_ESM.xlsx-Supplementary_Data_3-Unnamed_175
Caption: clinical research and therapy follows the criteria published by the International Society for Cellular Therapy**1**  Supplementary Data 1–13
Genes (6): BMPR1A, BUB3, MAPRE3, RB1, SMARCAD1, WNT1

Column: 41467_2023_39958_MOESM4_ESM.xlsx-Supplementary_Data_3-Unnamed_176
Caption: clinical research and therapy follows the criteria published by the International Society for Cellular Therapy**1**  Supplementary Data 1–13
Genes (6): AURKB, BMPR1B, OCEL1, PRDM9, RPL24, WNT10B

Column: 41467_2023_39958_MOESM4_ESM.xlsx-Supplementary_Data_3-Unnamed_177
Caption: clinical research and therapy follows the criteria published by the International Society for Cellular Therapy**1**  Supplementary Data 1–13
Genes (6): BMPR2, CENPK, KNL1, PTTG1, SH3BGR, XBP1

Column: 41467_2023_39958_MOESM4_ESM.xlsx-Supplementary_Data_3-Unnamed_178
Caption: clinical research and therapy follows the criteria published by the International Society for Cellular Therapy**1**  Supplementary Data 1–13
Genes (6): CHD8, CHMP4C, NCAPG, NOTCH1, SNAI2, ZFP36

Column: 41467_2023_39958_MOESM4_ESM.xlsx-Supplementary_Data_3-Unnamed_179
Caption: clinical research and therapy follows the criteria published by the International Society for Cellular Therapy**1**  Supplementary Data 1–13
Genes (6): ANAPC1, GATAD1, SMO, TRIP13, TSC2, ZBTB16

Column: 41467_2023_39958_MOESM4_ESM.xlsx-Supplementary_Data_3-Unnamed_180
Caption: clinical research and therapy follows the criteria published by the International Society for Cellular Therapy**1**  Supplementary Data 1–13
Genes (6): CEP85, FTO, KIF23, PURA, SNAI1, TGFB1

Column: 41467_2023_39958_MOESM4_ESM.xlsx-Supplementary_Data_3-Unnamed_181
Caption: clinical research and therapy follows the criteria published by the International Society for Cellular Therapy**1**  Supplementary Data 1–13
Genes (6): BMP4, FDPS, PRM3, SOX2, STEAP4, VPS4B

Column: 41467_2023_39958_MOESM4_ESM.xlsx-Supplementary_Data_3-Unnamed_182
Caption: clinical research and therapy follows the criteria published by the International Society for Cellular Therapy**1**  Supplementary Data 1–13
Genes (6): ATAT1, BMP7, CAMK2B, MACROH2A1, RAD23B, SOX9

Column: 41467_2023_39958_MOESM4_ESM.xlsx-Supplementary_Data_3-Unnamed_183
Caption: clinical research and therapy follows the criteria published by the International Society for Cellular Therapy**1**  Supplementary Data 1–13
Genes (6): EPHB3, ESPL1, NR4A3, RAD51, SOX11, SPAST

Column: 41467_2023_39958_MOESM4_ESM.xlsx-Supplementary_Data_3-Unnamed_184
Caption: clinical research and therapy follows the criteria published by the International Society for Cellular Therapy**1**  Supplementary Data 1–13
Genes (6): AURKA, DLGAP5, GADD45B, RBBP4, SPP1, ZC3H12A

Column: 41467_2023_39958_MOESM4_ESM.xlsx-Supplementary_Data_3-Unnamed_185
Caption: clinical research and therapy follows the criteria published by the International Society for Cellular Therapy**1**  Supplementary Data 1–13
Genes (5): APP, AURKC, CDC6, PNPLA3, RBBP7

Column: 41467_2023_39958_MOESM4_ESM.xlsx-Supplementary_Data_3-Unnamed_186
Caption: clinical research and therapy follows the criteria published by the International Society for Cellular Therapy**1**  Supplementary Data 1–13
Genes (6): APLNR, BTC, CDC20, HMGA2, RECQL, TNF

Column: 41467_2023_39958_MOESM4_ESM.xlsx-Supplementary_Data_3-Unnamed_187
Caption: clinical research and therapy follows the criteria published by the International Society for Cellular Therapy**1**  Supplementary Data 1–13
Genes (6): AXIN1, BUB1, ITGB4, NCAPD2, RFC2, TNFAIP6

Column: 41467_2023_39958_MOESM4_ESM.xlsx-Supplementary_Data_3-Unnamed_188
Caption: clinical research and therapy follows the criteria published by the International Society for Cellular Therapy**1**  Supplementary Data 1–13
Genes (6): AXIN2, BUB1B, HIRA, KIF14, RFC3, SOD3

Column: 41467_2023_39958_MOESM4_ESM.xlsx-Supplementary_Data_3-Unnamed_189
Caption: clinical research and therapy follows the criteria published by the International Society for Cellular Therapy**1**  Supplementary Data 1–13
Genes (6): CCDC3, CDC27, FOXO4, RFC4, TGFA, TWIST1

Column: 41467_2023_39958_MOESM4_ESM.xlsx-Supplementary_Data_3-Unnamed_190
Caption: clinical research and therapy follows the criteria published by the International Society for Cellular Therapy**1**  Supplementary Data 1–13
Genes (6): EFS, REC8, RFC5, TLCD3B, TPR, WNT3

Column: 41467_2023_39958_MOESM4_ESM.xlsx-Supplementary_Data_3-Unnamed_191
Caption: clinical research and therapy follows the criteria published by the International Society for Cellular Therapy**1**  Supplementary Data 1–13
Genes (5): BRD2, PFKM, TMEM120A, TTK, WNT7B

Column: 41467_2023_39958_MOESM4_ESM.xlsx-Supplementary_Data_3-Unnamed_192
Caption: clinical research and therapy follows the criteria published by the International Society for Cellular Therapy**1**  Supplementary Data 1–13
Genes (5): ARID5B, COL6A2, RPA1, TTN, WNT10B

Column: 41467_2023_39958_MOESM4_ESM.xlsx-Supplementary_Data_3-Unnamed_193
Caption: clinical research and therapy follows the criteria published by the International Society for Cellular Therapy**1**  Supplementary Data 1–13
Genes (5): DTNA, LRRC8C, RPS27A, TUBG1, WNT11

Column: 41467_2023_39958_MOESM4_ESM.xlsx-Supplementary_Data_3-Unnamed_194
Caption: clinical research and therapy follows the criteria published by the International Society for Cellular Therapy**1**  Supplementary Data 1–13
Genes (5): CHTF18, FAM120B, HIRA, KIFC3, TMEM53

Column: 41467_2023_39958_MOESM4_ESM.xlsx-Supplementary_Data_3-Unnamed_195
Caption: clinical research and therapy follows the criteria published by the International Society for Cellular Therapy**1**  Supplementary Data 1–13
Genes (5): MEDAG, RIOX1, SPARC, TSPYL2, XRCC3

Column: 41467_2023_39958_MOESM4_ESM.xlsx-Supplementary_Data_3-Unnamed_196
Caption: clinical research and therapy follows the criteria published by the International Society for Cellular Therapy**1**  Supplementary Data 1–13
Genes (5): BLM, FGF23, PIAS1, SPDEF, ZNF207

Column: 41467_2023_39958_MOESM4_ESM.xlsx-Supplementary_Data_3-Unnamed_197
Caption: clinical research and therapy follows the criteria published by the International Society for Cellular Therapy**1**  Supplementary Data 1–13
Genes (5): AXIN2, CENPK, MIS12, RUNX1T1, SLN

Column: 41467_2023_39958_MOESM4_ESM.xlsx-Supplementary_Data_3-Unnamed_198
Caption: clinical research and therapy follows the criteria published by the International Society for Cellular Therapy**1**  Supplementary Data 1–13
Genes (5): DSCC1, FZD1, NCAPG, SOCS1, WWTR1

Column: 41467_2023_39958_MOESM4_ESM.xlsx-Supplementary_Data_3-Unnamed_199
Caption: clinical research and therapy follows the criteria published by the International Society for Cellular Therapy**1**  Supplementary Data 1–13
Genes (5): CAT, CD36, PEX11A, PHF23, SET

Column: 41467_2023_39958_MOESM4_ESM.xlsx-Supplementary_Data_3-Unnamed_200
Caption: clinical research and therapy follows the criteria published by the International Society for Cellular Therapy**1**  Supplementary Data 1–13
Genes (5): ADCY9, CCN4, CEP97, SEMA7A, TSPY2

Column: 41467_2023_39958_MOESM4_ESM.xlsx-Supplementary_Data_4-Unnamed_16
Caption: clinical research and therapy follows the criteria published by the International Society for Cellular Therapy**1**  Supplementary Data 1–13
Genes (5): C2, C3, C5, C6, C7

Column: 41467_2023_39958_MOESM4_ESM.xlsx-Supplementary_Data_5-Supplementary_Data_5_Regulon_targets_info_of_Fig_2h
Caption: clinical research and therapy follows the criteria published by the International Society for Cellular Therapy**1**  Supplementary Data 1–13
Genes (55): ARID3A, ATF4, ATF6, BRCA1, CEBPB, CEBPD, CREB3, CREB3L1, CTCF, CUX1, E2F1, E2F7, EGR1, EGR3, ESRRA, ETV4, FOS, FOSB, FOXC1, FOXK1, FOXO1, FOXP1, GATA2, GATA6, GTF2F1, HCFC1, HMGA2, HOXA9, HOXC11, HOXC6, IRF3, KLF4, MAF, MAX, MEF2A, MTA3, MXI1, MYC, NFE2L2, NFYC, POLR2A, RREB1, RUNX2, SMARCA4, SOX11, STAT3, TAF7, TF, THAP11, USF2, XBP1, ZEB1, ZNF121, ZNF281, ZNF706

Column: 41467_2023_39958_MOESM4_ESM.xlsx-Supplementary_Data_12-Unnamed_1
Caption: clinical research and therapy follows the criteria published by the International Society for Cellular Therapy**1**  Supplementary Data 1–13
Genes (464): AAAS, ABCE1, ABRACL, ABT1, ACAT2, ACTG2, ACTL6A, ADAM19, ADISSP, AGK, AIP, AK6, ALDH1A1, ALDH1A3, ANP32A, ANXA10, APEX1, ARPC5L, ASCC2, ATF1, ATIC, ATXN10, B3GAT3, BANP, BASP1, BATF3, BAZ1A, BCAT1, BCL11A, BCL3, BHLHE41, BNC1, BNC2, BUB3, BZW2, CACYBP, CARHSP1, CASP1, CBFB, CBX8, CCDC86, CCNE1, CCT3, CCT4, CCT6A, CCT7, CCT8, CD2BP2, CD55, CD9, CDC37, CDK7, CDR2, CDX1, CEBPD, CENPA, CENPH, CENPN, CENPO, CENPU, CENPV, CIAO1, CITED1, CNOT3, COPS5, CORO1A, CREB3, CREB3L4, CREM, CSRP2, CTHRC1, CTSC, CTU2, CXCL1, CYCS, CYP2S1, DAP3, DCTPP1, DHCR7, DKK1, DMRT2, DNAJB11, DNAJC2, DPP4, DRG1, DSG2, DTD1, DUSP12, E2F1, E2F4, E2F5, E2F6, EAF2, EBNA1BP2, ECHS1, EIF3G, EIF4A1, EIF4H, ELF3, EMG1, ENY2, ETS2, ETV4, EXOSC1, FABP5, FADS1, FADS2, FASN, FEN1, FKBP4, FLI1, FLT1, FOSL1, FOXF1, FOXL1, FSCN1, GABPB1, GATA2, GATA3, GATA6, GFPT2, GLI1, GLI2, GLRX, GMNN, GOLM1, GOT2, GPN1, GRWD1, GTF2A2, GTF3A, HAND1, HAND2, HDAC1, HDAC2, HDAC3, HDAC8, HES7, HESX1, HEY1, HHEX, HIC1, HMG20B, HMGA1, HMGA2, HMGB1, HMGB2, HMGB3, HMGN2, HMOX2, HNRNPA1, HOMEZ, HOXA11, HOXA13, HOXB8, HOXB9, HOXC8, HOXD10, HOXD11, HOXD13, HSBP1, HSD17B10, HSF1, HSF2BP, HSPA5, HSPB6, HSPD1, HSPE1, IGF2BP1, IKBIP, IL31RA, IQGAP2, IRF3, ITGA2, ITGB3BP, JMJD4, JUP, KAT2A, KAT5, KDM1A, KDM4D, KPNA2, KRT18, KRT19, KRT8, L3MBTL2, LCORL, LDHB, LITAF, LPXN, LYL1, LYPLA1, MAFF, MAML3, MANF, MARCKSL1, MBP, MCM7, MECOM, MED17, MED21, MED27, MED30, MED6, MEIS1, MEIS2, MEN1, METTL3, MIS18A, MLX, MME, MORF4L2, MPND, MRPL12, MRPL15, MRPL18, MRPL2, MRPL24, MRPS23, MRPS34, MSX1, MSX2, MTA1, MTF2, MYB, MYBBP1A, MYBL2, MYC, MYCL, MYH10, MYRF, NAA15, NAA50, NASP, NDUFS2, NES, NFATC2, NFE2L3, NFKBIA, NFKBIB, NFKBIE, NFYA, NFYB, NOB1, NOL11, NOP2, NOSIP, NPM1, NR2F1, NR2F2, NRL, NRP2, NUP35, OIP5, PAICS, PBX1, PCBD1, PCNP, PDCD5, PDCL3, PDHX, PDIA6, PDLIM3, PDXK, PELO, PFAS, PFDN2, PHB1, PHLDA2, PIN1, PINX1, PITX1, PITX2, PKNOX1, PLAGL2, PLRG1, PMF1, PMS1, POLR2E, POP1, POU2F2, PPA1, PPARGC1B, PPAT, PPP1CA, PQBP1, PRDM1, PRDM8, PRDX3, PREB, PRMT1, PSMA1, PSMA5, PSMB5, PSMB6, PSMC2, PSMC4, PSMC5, PSMD11, PSMD4, PSMD6, PTGES3, PTPRF, PUS1, RAN, RBFOX2, RBM14, RCOR2, RELB, REPIN1, RFC2, RFC4, RFT1, RFXANK, RIOK2, RNF138, RPL36AL, RPL4, RPS2, RSL1D1, RTCB, RUVBL1, SALL2, SARS2, SCAI, SETD4, SF1, SLC38A1, SLC5A6, SMARCA4, SMARCB1, SMARCC1, SMARCD2, SNAPC2, SNRPA, SNRPD1, SNRPD2, SNU13, SOX11, SOX15, SOX17, SOX5, SOX8, SPATS2, SRA1, SRSF2, SRSF3, SRSF7, SSRP1, SUB1, SUGT1, SUPT3H, SUV39H2, TADA1, TADA3, TAF10, TAF6L, TAF9B, TAGLN3, TBL1X, TBPL1, TBX2, TBX3, TCERG1, TCF21, TCF3, TCOF1, TCP1, TEAD2, TEAD4, TFAM, TFAP4, TFB2M, TFDP1, TFEB, TFPI2, TGFB1I1, TGIF2, THAP1, THAP10, THAP11, THAP2, THAP4, THAP7, TK1, TMEM33, TOMM22, TOP1, TOX2, TP53, TPBG, TRAP1, TRIM28, TRIP10, TRIP13, TSC22D4, TSG101, TTF1, TUBB6, TWF2, TWIST2, TXLNG, UBE2I, UBE2L3, UBE2N, UBE2T, UCK2, VPS72, WDR12, WDR77, XBP1, YBX3, ZBTB2, ZFP1, ZFP64, ZFPM2, ZGLP1, ZIK1, ZNF114, ZNF124, ZNF16, ZNF202, ZNF205, ZNF22, ZNF222, ZNF223, ZNF230, ZNF232, ZNF256, ZNF286A, ZNF296, ZNF3, ZNF311, ZNF394, ZNF443, ZNF444, ZNF473, ZNF485, ZNF521, ZNF560, ZNF57, ZNF576, ZNF580, ZNF581, ZNF584, ZNF589, ZNF639, ZNF684, ZNF689, ZNF691, ZNF692, ZNF695, ZNF71, ZNF710, ZNF711, ZNF74, ZNF77, ZNF771, ZNF789, ZNF792, ZNF823, ZSCAN16, ZSCAN2, ZSCAN9

Column: 41467_2023_39958_MOESM4_ESM.xlsx-Supplementary_Data_12-Supplementary_Data_12-3_TF_selected_by_regulons_activated_in_clusters_C1-C3_n_41_T_value_30_P_value_0_05_
Caption: clinical research and therapy follows the criteria published by the International Society for Cellular Therapy**1**  Supplementary Data 1–13
Genes (40): ATF1, BCLAF1, BRCA1, CREM, CTCF, E2F1, E2F4, E2F7, E2F8, ETV4, EZH2, FOSL1, FOXF1, GABPB1, GATA2, GTPBP6, HDAC2, HMG20B, HMGA2, HOXC11, IRF3, MAZ, MYBL1, MYBL2, NFYC, POLE3, POLR3G, RAD21, SAP30, SMARCA4, SMC3, SOX11, TBX2, TEAD2, TFDP1, THAP11, UBTF, ZEB1, ZNF121, ZNF706
